Paper: PMC7241407
Gene lists read by software from the paper's tables and supplementary files (Rummagene). Names were converted to human gene symbols, whatever the organism studied; row order is not kept.

Column: main.nxml--Unnamed_4
Genes (13): ATM, SERPINA1, ASAH1, GLYAT, TGM2, TBX1, GGT1, CGA, AGT, TSHZ1, TBXT, GAA, MPG
